Paper: PMC3096978
Gene lists read by software from the paper's tables and supplementary files (Rummagene). Names were converted to human gene symbols, whatever the organism studied; row order is not kept.

Column: bcr2753.nxml--Gene_symbol; bcr2753-S2.XLS-HRneg_Tneg-Gene_Symbol
Caption: Following the multistep protocol described in Materials and methods, **1**  Prognostic performance of individual HRneg/Tneg gene candidates in the HRneg training cohort (n = 199)RGS4CXCL13HAPLN1HRBLMATN1PRTN3SSX3RPS28///ANKRD47EXOC7ABOCLIC5RFXDC2ZNF3PRRG3
Genes (13): HAPLN1, ZNF3, CLIC5, EXOC7, PRTN3, ABO, PRRG3, RGS4, RFX7, AGFG2, CXCL13, MATN1, SSX3

Column: bcr2753-S2.XLS-IR-7-Gene_Symbol
Caption: relation to eight other signatures: NKI-70 [6], MS-14 [16], CSR/wound-response [18], ONCO-RS [19], GGI [**2**]  Additional file 2Supplemental table S2. Established multigene signatures assessed in comparison to HRneg/Tneg signatures. Signatures annotated for Affymetrix probe set information (STAT1 and GGI) are mapped to training data using the Affymetrix probe set ID; otherwise, signatures are mapped using gene symbols. Only signature components that can be mapped (as denoted by a "Y" in the "Mapped to Training Set" or "Mapped to Validation Set" columns) are included in the computation of signature indices in accordance to their reported correlation with prognosis (as denoted in the "Contribution to Index" column)  Click here for file
Genes (6): SPP1, TNFRSF17, XCL2, LY9, HLA-F, C1QA

Column: bcr2753-S2.XLS-IFN_Cluster-Gene_Symbol
Genes (11): CXCL9, LYN, ISG15, STAT1, IRF9, CASP1, ISG20, IFITM1, IFI6, SOD2, NMI

Column: bcr2753-S2.XLS-Stat1_Cluster-Gene_Symbol
Genes (87): IDO1, TRIM22, ADAMDEC1, SH2D1A, PIM2, BST2, IFI44L, IRF8, BTN3A2, FGL2, ACP5, GPR183, RASGRP1, CXCL9, DDAH2, FASLG, CXCL10, IFIT5, ETV7, HCLS1, CD69, SNX10, PLA2G7, RTP4, TFEC, DNAL4, EFNA1, CCL8, IL18, CTSC, KLRC3, GZMK, TAP1, EBI3, SP140, BIRC3, STAT4, IRF1, NMI, IFIT3, GPR171, CD2, GLRX, KLRK1, RFX5, LAPTM5, CYTIP, P2RX5, SECTM1, SPOCK2, IFITM1, RIGI, IFI30, CXCL11, GPR18, PSME1, PLAC8, LAMP3, ZC3HAV1, CD3G, ARHGAP15, LILRA4, RSAD2, HERC5, TRAF3, ADA2, CD48, HERC6, CCRL2, CLEC4A, STAT1, UBD, IFI6, ISG15, MX1, PTPN7, RAB8A, LYZ, IGSF6, MX2, CD40LG, LAG3, CCL5, VAV1, ITGB2, REC8, APOC1

Column: bcr2753-S2.XLS-MS-14-Gene_Symbol
Genes (14): ORC6, PKMYT1, MELK, MYBL2, CCNB1, BUB1, RFC4, CMC2, TK1, UBE2S, PRR11, RACGAP1, CENPA, DIAPH3

Column: bcr2753-S2.XLS-ONCO-RS-Gene_Symbol
Genes (16): CCNB1, ERBB2, MMP11, AURKA, BAG1, MKI67, MYBL2, SCUBE2, GRB7, ESR1, PGR, BCL2, CD68, GSTM1, BIRC5, CTSV

Column: bcr2753-S2.XLS-NKI-70-Gene_Symbol
Genes (57): TSPYL5, EGLN1, LIN9, RTN4RL1, PITRM1, DCK, ORC6, MELK, MCM6, RECQL5, SLC66A1, ADGRG6, DHX58, MTDH, CMC2, ESM1, ALDH4A1, AP2B1, CDCA7, ZMYM2, COL4A2, PRC1, GMPS, IGFBP5, GPR180, MS4A7, PALM2AKAP2, CCN4, BBC3, CCNE2, EXT1, DIAPH3, RUNDC1, UCHL5, RAB6B, CDC42BPA, PLAAT1, FLT1, MMP9, GSTM3, NDC80, CENPA, STK32B, SCUBE2, SLC2A3, FGF18, GNAZ, RFC4, QSOX2, ECI2, TGFB3, ECT2, ZNF385B, NUSAP1, NMU, SERF1A, OXCT1

Column: bcr2753-S2.XLS-GGI-Gene_Symbol
Genes (96): LAMB2, DONSON, CDC25A, HMGB3, CENPA, TRIP13, RAB5IF, MCM4, TMPO, KPNA2, SLC7A5, ORMDL2, KIF2C, DLGAP5, ASPM, RACGAP1, TUBA1C, CX3CR1, GMPS, KIF20A, WDR19, CDKN3, UBE2S, MYBL2, UBE2N, CCT5, RNASEH2A, NCAPH, CENPI, CDK2, BBS1, MKI67, TPT1, MCM10, NDC80, CENPU, CEP55, TPX2, KIF15, CENPF, EXO1, MPHOSPH8, DDX39A, SPAG5, GTSE1, RRM2, OIP5, BIRC5, CDCA8, CCNB2, KIF11, PTTG1, SESN1, DSCC1, AURKB, AURKA, UBE2C, BLM, SIRT3, TUBA1B, MELK, PLK1, NUSAP1, PRC1, TIMELESS, HMMR, BUB1, FEN1, CCNA2, JMJD6, MCM2, MAD2L1, ZWINT, CCNE2, CCNB1, LMNB1, STARD13, CMC2, BUB1B, IFT88, CDC20, CENPE, CYBRD1, KIF14, H2AZ1, FOXM1, CDCA3, POLQ, KIF4A, TROAP, CENPN, ESPL1, TTK, KIFC1, SHMT2, NUDT1

Column: bcr2753-S2.XLS-CSR_Wound-Gene_Symbol
Genes (317): GLS, CSF1, KDM5B, LMNB2, TNFRSF12A, FCGRT, EBNA1BP2, BLTP1, MYL6, TAGLN, SNRPD1, WDHD1, EMP2, KIT, BCCIP, MRPS16, MRPL12, HMGB1, HAS2, ZBTB17, INSIG1, IGBP1, PLOD2, CCNL2, COQ2, SNRPE, VAMP4, SMS, SDC1, TOMM40, HMGCS1, TPM2, ARHGAP12, FADS2, SPRYD7, NLN, SMURF2, FAM167A, SLC40A1, MNAT1, ADGRA2, PTPRU, F10, TPRKB, SELENBP1, FABP3, PDZRN3, ACIN1, MVD, CDK2, SERPING1, WBP2, MET, TNFAIP8, GGH, ID2, CNTNAP1, PSMC3, DHFR, HMGN2, NUP107, PLK4, CCPG1, ATP6V0A1, ZKSCAN1, NOP16, EIF4G1, ACSS2, UBE2J1, WSB2, MT1F, LDLR, SRM, CPQ, SLPI, RNF138, TUBA4A, TIMM50, PDK2, TUBG1, TNFSF12, ELOC, PITPNC1, ZNF219, IPO4, F3, MFGE8, FARSB, NPTN, MKKS, DCK, WDR77, LUM, DEPP1, MEF2D, HNRNPR, NUTF2, CLIC2, MRPS28, PRUNE2, TPM1, IFRD2, FAXDC2, CORO1C, STK17A, RPN1, COTL1, RBMX, AXIN2, GATM, RUVBL1, LSS, C11orf24, LRIG2, ITPKB, H2AZ1, EZR, DPP7, BRCA2, POLE2, LDB1, HECA, NCOA3, ERRFI1, BRIP1, EIF2AK1, HDAC5, DCLRE1B, IL7R, CENPN, MXI1, CAMLG, CTNS, TNFAIP2, MBP, TSC22D1, PDIA4, FADS1, SLC22A17, ADD3, PSMD12, DCBLD2, PKIG, SLC16A1, WSB1, PLAUR, RRM2B, GABBR1, JAG1, DPYSL2, PBXIP1, AIMP2, FDPS, TRIM22, SNRPA1, FAM216A, SCD, PLAAT4, TRA2B, LSM3, CRTAP, ID3, CYP27A1, ITGA6, RAB11FIP2, SNRPA, BBC3, BDH2, CTSF, COPS6, NRIP3, PHF21A, PDAP1, CCNG2, TIMP2, IL1R1, SNRPC, GABARAPL1, RNF41, TPI1, MSN, DUT, EMC1, KRR1, TNXB, SVIL, CPAP, PA2G4, MTHFD1, UAP1, CDC14B, POLR3K, PAICS, PSMA7, FLNC, ARHGEF3, SESN1, SNRPB, KHNYN, LRP1, PCSK7, PLG, NUDT1, NYNRIN, PSMD2, ZNF106, PFKP, PLA2R1, MRTO4, PLD3, ADAMTS1, SNRNP70, TFPI2, IDI1, CLCN6, ISCU, REV3L, EPHB1, ARID5B, HNRNPA2B1, LYAR, RNASEH2A, ENO1, CBX1, EEF1E1, FARSA, RFC3, MIMS2, CST3, ACSL3, C1S, SLC5A3, MT3, PNN, SQOR, BCL6, BHLHE40, SESN2, CD82, GSN, OSBPL8, LIPA, MYBL2, IL6ST, SRSF2, APOD, MRPL37, CFB, MAF, FAM171B, MCM3, MYCBP, PSMD14, ZNRD2, PLXNB1, VDAC1, H2AZ2, UMPS, SLC35E2B, SFTPB, SSR3, MCTS1, TP53INP1, POR, RPP40, GPLD1, MAP3K8, DNM1, LPIN1, KLHL5, NME1, NHP2, ARMCX3, APP, CDCA4, IMP4, CDKN1C, LSM4, EXOSC8, FYRD1, VASH1, RBM14, MYBL1, PPIH, ACCS, PNRC1, VTA1, ZNF83, DYNLT1, MSMO1, CMC2, LOXL2, PTS, CDKN1A, FYCO1, PFN1, SMC2, SQLE, NUDT15, GLRX3, RHOC, WTAP, NUP58, MCM7, ACTL6A, DUSP22, SATB1, COX17, CKLF, GNG11, MAN1A1, CCT5, MAPRE1, EIF4EBP1, CHEK1, SLC25A5, ERLIN1

Column: bcr2753-S2.XLS-T-Cell-Gene_Symbol
Genes (174): PCYT2, RNF144A, GFI1, CD3E, LEF1, TRA, TSPAN14, STAT4, NPDC1, GATA3, APBA2, OPTN, LPAR2, GIMAP2, GIPC1, FHIT, CDC25B, RUNX2, BIN2, INPP4A, NPTXR, CCND2, DOCK9, CD28, RNF213, TNFSF8, AKTIP, FBLN5, CCL5, ITM2A, PCSK5, GIMAP4, CTSW, RAB43, BUB1B, ACTN1, HSPA1L, WNT10B, MAPKAPK5, LIMA1, OLAH, LCK, MATN2, GALT, DPP4, IFITM1, LINS1, CDR2, DUSP2, NBPF14, LPAR6, TMC6, DNASE1L3, PLAAT4, NAP1L5, PIK3R1, BEX3, PXN, MAST4, MYBL1, NSG1, TXK, LTBP4, CAMK4, GBP1, PIM1, CD2, ARL4C, ARID3A, TRAT1, TACC3, CD5, SPEG, NOL4L, BAG3, SEMA4D, SELPLG, VIPR1, MEN1, GZMK, MAN1C1, RBMS1, DUSP16, ITPKB, CD3G, LCP2, MPP7, SLCO3A1, SNPH, TESPA1, NR4A2, TNFRSF25, SYNE2, IL7R, SPOCK2, IL18R1, ITGA6, PKM, ITK, ADA, RGS10, ZAP70, UPP1, LDHA, PRKCQ, TSEN54, TNFAIP3, TARP, LYAR, EEIG1, CEP41, TRERF1, AQP3, NELL2, S100A8, RTKN2, SOCS3, BCL11B, RORA, CISH, LEPROTL1, ID2, KLRB1, PTGER2, CD96, CD6, TCF7, HOXB2, ACVR2B, DNAJB1, JAKMIP1, IL32, CD247, FLT3LG, WWP1, MLLT3, INPP4B, GABARAPL1, SORL1, RASGRP1, S100A10, AAK1, IL6ST, LPIN2, PRKCA, SYT1, LDHB, CD3D, IL6R, GBP2, SLC35D2, PDE9A, LRIG1, TOB1, FYN, ATP1A1, PRKCI, FYB1, SLC39A8, CDC14A, SATB1, LAT, APOE, ANXA1, PLXDC1, SH2D1A, TIAM1, TRB, GPSM3, KLRG1, KLRK1, MAL, PDE4D, TNIK

Column: bcr2753-S2.XLS-B-Cell-Gene_Symbol
Genes (272): BLK, BSG, PIK3C2B, AMFR, HLA-DOA, RFX5, NCF1, PRICKLE1, TRIO, LYN, ARHGAP10, H2BC12, GCNT1, ATP6V0A1, CYTH1, RALGAPB, ZNF154, UVRAG, GM2A, FCRLA, HHEX, DDR1, PRCP, SAMD9, ANXA4, VPS28, IL4R, CTSZ, RAB30, DNAJC10, RNF141, SSU72, SAV1, CD22, NFKBIE, STAG3, UROS, CD1D, LY86, CD24, TSPAN3, C11orf24, SNX2, BACE2, HRK, SLC2A5, ARHGEF3, OSBPL10, KLHL14, NIBAN3, TLR10, SP140, CYB561A3, HUWE1, WDR11, PLPP5, ATP5F1B, PSEN2, PLEKHO1, HLA-DRB5, LGALS9, ZCCHC7, RNASE6, SLC2A1, RAP1GAP2, IGL, ALOX5, HECW2, TCL1A, MARCKS, SYPL1, HLA-DQA1, RGS13, JADE3, HLA-DMB, ITPR1, EBF1, EGR1, STX7, CD19, ST14, IFI27, FCRL1, BCL7A, CD86, TTC7A, CD79A, TNS3, HLA-DPA1, TMED8, PNOC, CYBB, NCF4, STAT6, SKAP2, SYK, SMC6, TSPAN9, FBXO41, IGLL1, PIK3AP1, NKG7, MARCHF1, FOXP1, KYNU, FIG4, SNX10, HLA-DRA, BANK1, EPHX1, CD72, SPIB, PAX5, RALGPS2, SETBP1, FZD5, ODC1, DMXL1, CXCR5, GNA12, MOB3B, BTK, PLCG2, SYNGR2, PEA15, UBE2J1, SSPN, SLC22A3, MMP11, CR1, ZNF207, XYLT1, PLEKHF2, RIPK2, CD83, CIITA, AIM2, MRPL49, UBR5, JUP, PARP14, RHOH, SEMA4B, KDM4B, SCRN1, DAPP1, NUP88, SPI1, EPB41L2, USP6NL, DENND4B, FUBP1, ADAM19, CHD7, CDKN2A, SUN2, CEBPB, COL14A1, PCCA, WEE1, TRIM56, RRAS2, HSPA6, TRIM26, CCDC50, INPPL1, PMEPA1, PPP3CA, CORO1A, FBXO10, HLA-DRB1, ADK, LARGE2, HLA-DPB1, MTSS1, RUBCNL, ABCA1, PRKCE, DYNC2I2, IFNGR2, WDR83OS, CORO1C, BTNL9, ACTA2, CD79B, STAP1, CR2, SH3BP5, PMAIP1, ADAM28, CHERP, TCF4, CD74, CLIC4, CCNG2, MYO1E, HSPA5, SLC7A7, GRK3, RHOBTB2, E2F5, LHFPL2, BTLA, KLF1, HLA-DQA2, SHMT2, POLD4, IFIT3, CTSH, HLA-DMA, TLR7, TUBB6, SLC25A27, ATG4A, GSTZ1, TBC1D1, VPREB3, SMAD3, BIRC3, SIDT2, MEF2C, POU2F2, HERPUD1, FCGR2B, ITGB1, GLDC, CNR2, COPS3, EVI5L, TNFRSF17, MGME1, MTPN, HLA-DQB1, APOBEC3B, HLA-DQB2, BLNK, BRD4, AFF3, CYB561D2, CORO2B, BMF, MAP3K8, GUCD1, IRF8, JCHAIN, SWAP70, CD180, DTX1, CD1C, TEAD2, FLII, CD200, HLA-DOB, FCRL5, SRGAP2, RCSD1, CYSLTR1, WIPF1, CD38, MYBL2, TPD52, TNFRSF18, TFEB, NAP1L1, POU2AF1, F5, PALM2AKAP2, BCL11A, IRF4, STRBP, FGD2, IRAG2
